Gene lists read by software from the paper's tables and supplementary files (Rummagene). Names were converted to human gene symbols, whatever the organism studied; row order is not kept.

Genes (8): C12orf57, C2, C3, C4A, C5, C6, C7, C9
Column: main.nxml--Classes
Caption: the composition in terms of V, P, and K. The weights are given in **Table 1**  Pulse examination classes, weights, and distance between two pairsC1C2C3C4C5C6C7C8C9C10

Paper: PMC5481710
